Gene lists read by software from the paper's tables and supplementary files (Rummagene). Names were converted to human gene symbols, whatever the organism studied; row order is not kept.

Genes (9): IDO1 TNFRSF18 CD27 CD28 BTLA TNFRSF14 PDCD1LG2 CTLA4 CD80
Column: fmed-08-727412.nxml--Unnamed_0; fmed-08-727412.nxml--Unnamed_2
Caption: accuracy, TIM-3 (12.1%), IDO (11.6%), 4-1BB (8.0%), and LAG-3 (7.6%). These results are shown **Table 8**  Summary of predictors (analytes) with the highest variable importance in biopsies, assessed both in terms of mean decrease in accuracy and mean decrease in in Gini impurityPD-L2TIM-34-1BBIDOCD80CTLA-4LAG-3CD28PD-1CD27BTLAAgeGITRHVEM

Paper: PMC8555710
